Paper: PMC7419050
Gene lists read by software from the paper's tables and supplementary files (Rummagene). Names were converted to human gene symbols, whatever the organism studied; row order is not kept.

Column: CAS-111-3071-s006.xlsx-down_regulated_GO_terms_protein-Unnamed_1
Caption: S1; of these, 172 proteins were upregulated (ratio > 1.5, P < .05; Table **S2**)  Data S2  Click here for additional data file
Genes (39): ANLN, ARF6, ARPC5L, BAIAP2L1, CAPN1, CAV1, CDC42BPB, CORO1C, CSRP1, CTNNA1, CTNNB1, CTNND1, CTTN, EGFR, EHD1, EPCAM, EPS8L2, EZR, F11R, GCN1, ITGA3, JUP, KRT18, MISP, PDLIM2, PFKP, PKP3, PPL, PTPN1, PXN, RALA, SEPTIN9, SFN, SLC3A2, TACSTD2, TES, TNS3, TRIM29, ZNF185
